Source: Rummagene, which extracts columns of genes from supplementary tables. Genes are given as human symbols even where the study used another organism, and not in the table's order.

Genes (12): NFATC3, XRN1, OTX2, DAP3, CALCOCO2, KNG1, ZNF407, ACBD5, ANKRD55, P2RX7, TMIE, NT5DC4
Column: 13028_2020_503_MOESM1_ESM.xlsx-TableS1-Gene
Caption: lamb’s skin and from EDTA blood of all sampled adults including the dam and **1**  Additional file 1. List of private protein-changing sequence variants

Paper: PMC6977343
